Paper: PMC3285883
Source: Rummagene, which extracts columns of genes from supplementary tables. Genes are given as human symbols even where the study used another organism, and not in the table's order.

Column: fphar-03-00023.nxml--Chemokine
Caption: there is increased expression of chemokines and chemokine receptors in GVHD (New et al., **2**)  Chemokine and chemokine receptor expression in acute GVHDCXCL1CXCL2CXCL9CXCL10CXCL11CXCL16CCL2CCL3CCL4CCL5CCL6CCL7CCL8CCL9CCL11CCL12CCL17CCL19CCL20CCL21CCL27XCL1CX3CL1CHEMOKINE RECEPTORSCXCR2CXCR3CXCR6CCR1CCR2CCR4CCR5CCR6CCR10XCR1CX3CR1
Genes (29): CCR1 XCL1 CCR5 CCL2 CXCR3 CCL11 CXCL11 CCL19 CCR4 CCL27 CXCL1 CCL5 CXCL10 CCL8 CXCR6 CXCR2 CCR6 CCL4 CXCL9 CXCL2 CCL17 XCR1 CCR10 CCL3 CCL7 CCL20 CCR2 CCL21 CXCL16
